Paper: PMC11198769
Gene lists read by software from the paper's tables and supplementary files (Rummagene). Names were converted to human gene symbols, whatever the organism studied; row order is not kept.

Column: pone.0306029.s001.docx-0-Name_of_the_gene
Genes (121): OR2M5, OR2K2, OR2T35, OR2T12, OR4B1, OR2A42, OR1F1, OR2A14, OR2D3, OR4E2, OR3A1, OR1A1, OR2A12, OR2A2, OR4C46, OR2L13, OR2H1, OR1A2, OR2G2, OR2M4, OR2V1, OR4F17, OR4A15, OR4D9, OR4D2, OR2J3, OR4A47, OR2T27, OR4C6, OR2B6, OR2T2, OR1S1, OR2L5, OR1B1, OR2D2, OR2A5, OR4F29, OR1L4, OR2W1, OR2A4, OR2T1, OR2A25, OR1D5, OR1N1, OR4C11, OR1N2, OR1G1, OR2G3, OR2T34, OR2V2, OR1M1, OR2T11, OR4C16, OR2C1, OR1E2, OR4D6, OR1L6, OR4D10, OR2F1, OR1I1, OR3A2, OR2AE1, OR4D1, OR4C12, OR2A7, OR4D11, OR2L8, OR2B11, OR1J2, OR1Q1, OR2W3, OR1E1, OR1J4, OR1S2, OR4C5, OR2T33, OR4D5, OR2T4, OR1K1, OR1L8, OR3A3, OR2T3, OR2AP1, OR2H2, OR4F15, OR2AT4, OR2T8, OR4A5, OR2Z1, OR1J1, OR2AG1, OR2L3, OR2T10, OR1L3, OR2M3, OR4C3, OR2F2, OR2B2, OR2T29, OR4F16, OR2B3, OR4A16, OR4F5, OR2C3, OR2AK2, OR2S2, OR1C1, OR1D2, OR2AG2, OR2T5, OR4C15, OR2M7, OR2L2, OR2T6, OR2Y1, OR2A1, OR1L1, OR4F21, OR2M2, OR2J2, OR4C13

Column: pone.0306029.s001.docx-0-Name_of_the_gene_1
Genes (124): OR7G1, OR7D4, OR6X1, OR5T1, OR6J1, OR5B17, OR4F6, OR4S1, OR7A17, OR5AN1, OR4X1, OR6M1, OR5M3, OR5P3, OR8B12, OR6C65, OR8J3, OR6K3, OR5M8, OR5V1, OR8H3, OR5K2, OR6A2, OR5L1, OR5AS1, OR4K13, OR7E24, OR6C74, OR4K5, OR5B12, OR4M1, OR5M1, OR6C70, OR7A10, OR7C1, OR5M10, OR4M2, OR6B3, OR4L1, OR4N2, OR4K14, OR5AC2, OR5H15, OR7D2, OR6T1, OR8K1, OR8G5, OR5W2, OR8B3, OR8U3, OR8D2, OR6V1, OR7G2, OR8B8, OR5H6, OR6C2, OR4K17, OR4S2, OR5H1, OR5K4, OR5AU1, OR5C1, OR6C3, OR5B2, OR4K1, OR6Y1, OR8D4, OR5F1, OR5M11, OR5H2, OR5H14, OR6C68, OR6N1, OR4N4, OR4K2, OR6B1, OR4X2, OR6N2, OR5T2, OR5AK2, OR6C76, OR6C6, OR5D16, OR5L2, OR8H2, OR5I1, OR5A1, OR7A5, OR5K3, OR4K15, OR8B4, OR8H1, OR5K1, OR4P4, OR5D18, OR5J2, OR6C1, OR5B21, OR5D13, OR8J1, OR6F1, OR8D1, OR4Q3, OR5T3, OR5B3, OR5D14, OR4N5, OR8I2, OR6C4, OR8B2, OR5A2, OR6K6, OR5AP2, OR6K2, OR6C75, OR7C2, OR5AR1, OR7G3, OR8A1, OR6Q1, OR6S1, OR6B2, OR5M9, OR6P1

Column: pone.0306029.s001.docx-0-Name_of_the_gene_2
Genes (124): OR51G2, OR51I2, OR10P1, OR11G2, OR52I2, OR52E5, OR8S1, OR51F2, OR51B5, OR51L1, OR13C5, OR8U1, OR10J5, OR51M1, OR51A7, OR12D2, OR13J1, OR9Q2, OR14A2, OR8K3, OR8K5, OR51D1, OR13D1, OR10R2, OR51A2, OR51Q1, OR10D3, OR51E2, OR52H1, OR10G4, OR10C1, OR13H1, OR51F1, OR10G9, OR52E2, OR52B6, OR52N1, OR10AD1, OR10A3, OR52N4, OR52A5, OR9G1, OR52E8, OR14K1, OR13C3, OR52A1, OR51B4, OR52N2, OR14A16, OR52L1, OR10G3, OR52D1, OR10A7, OR10G2, OR13A1, OR9I1, OR10AG1, OR10H1, OR13F1, OR10Z1, OR10J1, OR52B4, OR52J3, OR14C36, OR51G1, OR52B2, OR56B1, OR10A5, OR13C8, OR56B4, OR10G8, OR9A4, OR52W1, OR11H6, OR51B6, OR10H3, OR12D3, OR14J1, OR10A4, OR51T1, OR14I1, OR52R1, OR10K2, OR13C9, OR10W1, OR11L1, OR56A5, OR52N5, OR51I1, OR10H5, OR52K1, OR52M1, OR13C2, OR10V1, OR52E6, OR52E4, OR10G7, OR10G6, OR10A2, OR10X1, OR10H2, OR56A1, OR9K2, OR9Q1, OR52K2, OR52I1, OR10Q1, OR10A6, OR51S1, OR56A4, OR10H4, OR11H1, OR13C4, OR51E1, OR11A1, OR10T2, OR10S1, OR51B2, OR51A4, OR11H2, OR56A3, OR10K1, OR11H4, OR9G4

Column: pone.0306029.s002.docx-0-OR
Genes (17): OR1A1, OR2Z1, OR5M3, OR2B3, OR52N4, OR4K5, OR8B3, OR10C1, OR8B8, OR5K1, OR2J3, OR10A2, OR8B4, OR10H3, OR5P3, OR2W1, OR56B1
